Source: Rummagene, which extracts columns of genes from supplementary tables. Genes are given as human symbols even where the study used another organism, and not in the table's order.

Genes (6): APC, FH, MLH1, PTEN, SDHB, VHL
Column: v1.xml-Table_1-Gene_Name

Genes (28): ABCG2, COL1A1, CXCL16, FHIT, FRZB, GSTP1, HOXB13, IGFBP1, IGFBP3, KRT19, LAMA3, LAMB3, LAMC2, LOXL1, LOXL4, MGMT, NID2, PDLIM4, RASSF1, RUNX3, SFRP1, SFRP2, SFRP4, SFRP5, SPINT2, TWIST1, XAF1, ZMYND10
Column: v1.xml-Table_2-Gene_Name

Paper: PMC3314381
